Source: Rummagene, which extracts columns of genes from supplementary tables. Genes are given as human symbols even where the study used another organism, and not in the table's order.

Genes (103): AKT1 AKT2 AKT3 AP3D1 AR ASXL1 ATM ATR BLM BRAF BRCA1 BRCA2 CCND1 CCND2 CCNE1 CD9 CDK12 CDK6 CDKN1A CDKN2B CHD1 CHEK2 COMT CTNNB1 DHX8 DOT1L ELK4 EP300 ERG ESRP1 ETV1 ETV4 ETV5 FANCA FANCF FKBP5 FLI1 FOXA1 GAS2 HERPUD1 HSD3B1 HSD3B2 HSPA4L IKBKB KAT6A KDM4E KDM6A KIR3DL1 KLC1 KLK2 KLK3 KMT2A KMT2C KMT2D KRAS LRRFIP2 MAP1LC3A MED12 MET MKRN2 MLH1 MTOR MX1 MYC NDRG1 NF1 NKAIN3 NKX3-1 OR5A1 OSMR PALB2 PIGU PIK3C2B PIK3CA PIK3CG PLEKHA6 PMS2 PREX2 PTEN RAD51 RAF1 RB1 RICTOR RNFT2 RSRC2 SCN11A SETD2 SLC22A25 SLC45A3 SLC6A8 SPOP TCF15 TMPRSS2 TP53 UBE2L3 UBE2L5 XRCC1 XRCC2 XRCC4 XRCC5 XRCC6 ZCCHC8 ZNF276
Column: 43556_2026_405_MOESM2_ESM.xlsx-cfDNA_Variants-Gene

Genes (62): AKT1 AKT2 AKT3 AR ASXL1 ATM ATR BRAF BRCA1 BRCA2 CCND1 CD9 CDK12 CHD1 COMT CTNNB1 DHX8 DOT1L ELK4 EP300 ESRP1 ETV1 ETV5 FANCA FLI1 GLCE KAT6A KDM4E KDM6A KIR3DL1 KLC1 KLK2 KMT2A KMT2C KMT2D LRRFIP2 MED12 MET MKRN2 MTOR NDRG1 NF1 NKAIN3 NKX3-1 PALB2 PIK3C2B PIK3CG PMS2 PREX2 RAD51 RB1 SCN11A SETD2 SLC45A3 SLC6A8 TCF15 TMPRSS2 XRCC1 XRCC4 XRCC5 XRCC6 ZNF276
Column: 43556_2026_405_MOESM2_ESM.xlsx-Significant_Variants-Gene

Genes (54): AKT1 AKT2 AR ASXL1 ATM ATR BLM BRAF BRCA1 BRCA2 CCND1 CCND2 CCNE1 CDK12 CDK6 CDKN1A CHEK2 CTNNB1 ELK4 EP300 ERG ETV1 ETV4 FANCA FANCF FLI1 FOXA1 HERPUD1 IKBKB KAT6A KDM6A KLK2 KMT2A KMT2C KMT2D MED12 MET MLH1 MTOR MYC NDRG1 PALB2 PIK3CA PMS2 PREX2 PTEN RAD51 RAF1 RB1 RICTOR SETD2 SLC45A3 TMPRSS2 TP53
Column: 43556_2026_405_MOESM3_ESM.xlsx-Common_Cosmic_Mut-Gene

Paper: PMC12894460
